Gene lists read by software from the paper's tables and supplementary files (Rummagene). Names were converted to human gene symbols, whatever the organism studied; row order is not kept.

Genes (471): ABCC9, ABCD1, ACSL4, ACTA1, ACTB, ACTG1, ACTL6B, ADPRS, ADSS1, AFG3L2, AGO2, AGRN, AHDC1, ALDH18A1, ALDOA, ALG13, ALX4, AMPD2, ANKRD11, ANO10, AP2S1, AP5Z1, APC, AR, ARHGAP35, ARID1A, ARID1B, ARSB, ARX, ASXL1, ASXL3, ATAD1, ATL1, ATM, ATN1, ATP13A2, ATP1A2, ATP1A3, ATP6V0A2, ATP6V1A, ATP7A, ATXN2, AUTS2, AXIN1, AXIN2, B4GALNT1, BAP1, BCAS3, BCL11A, BICRA, BLM, BMPR1A, BRAT1, BRCA2, BRD4, BRSK2, BUB1, C19orf12, CACNA1A, CACNA1C, CACNA1E, CACNA1G, CACNB4, CAMK2G, CAMTA1, CAPN3, CASQ1, CCDC88C, CDC42, CDH1, CDK13, CDKL5, CHCHD10, CHD2, CHD3, CHD8, CHEK2, CHRNA2, CHRNA4, CHRNB1, CHRNE, CIC, CLCN4, CLN5, CLP1, CLPB, CLTC, CNBP, CNKSR2, CNNM2, CNOT1, CNOT3, COL12A1, COL6A1, COL6A2, COL6A3, COLGALT1, COLQ, COQ8A, COX10, CPT1C, CRPPA, CRYAB, CSDE1, CSF1R, CSNK2A1, CSNK2B, CTNNB1, CUL3, CUL4B, CUX1, CUX2, CWF19L1, CYP27A1, CYP7B1, DCTN1, DDB1, DDHD2, DDX3X, DDX59, DEPDC5, DES, DHDDS, DHTKD1, DMD, DMPK, DNM1L, DNM2, DNMT1, DOK7, DYNC1H1, DYRK1A, DYSF, EARS2, EEF1A2, EGFR, EHMT1, EIF2AK2, EIF2B2, EIF2B4, ELOVL4, EP300, ETHE1, EXOSC3, FAN1, FANCA, FANCE, FANCG, FANCI, FBXL4, FBXO11, FDFT1, FGFR2, FIG4, FKBP14, FLNA, FLNC, FOXG1, FOXP1, FRMPD4, FTSJ1, FUCA1, FUS, GABRB2, GALC, GAMT, GARS1, GATM, GBA1, GBA2, GBE1, GDAP2, GFAP, GLI2, GLI3, GNB1, GRIA2, GRIA3, GRIN1, GRIN2A, GRIN2B, GRIN2D, H1-4, H4C3, HCFC1, HEPACAM, HIVEP2, HK1, HRAS, HSPB1, HUWE1, IBA57, IFIH1, IFT74, IQSEC2, ITPR1, KAT6B, KCNA1, KCNA2, KCNC1, KCNC3, KCND3, KCNH1, KCNK4, KCNK9, KCNMA1, KCNN2, KCNQ2, KCNT1, KDM3B, KDM5C, KDM6A, KDM6B, KIF1A, KIF1C, KIF21A, KIF21B, KIF5A, KIF5C, KLC2, KLHL40, KLHL7, KMT2A, KMT2C, KMT2D, KMT2E, LAMA2, LAS1L, LDB3, LMNA, LMNB2, LPIN1, LZTR1, MACF1, MAF, MAG, MAOA, MAP1B, MAP3K20, MAPK8IP3, MAST1, MECP2, MED12, MED12L, MED13L, MEIS2, MFN2, MLH1, MN1, MORC2, MSH2, MSH3, MSH6, MSL3, MSTO1, MT-ATP6, MT-CO3, MT-ND3, MTHFR, MTMR2, MUTYH, MYH2, MYH7, MYLK2, MYO9A, MYPN, NAA10, NAA15, NACC1, NARS1, NAXE, NBAS, NBEA, NBN, NCKAP1, NDE1, NDUFA9, NDUFV2, NEFH, NF1, NFIA, NFIB, NGLY1, NIPA1, NIPBL, NKX2-1, NKX6-2, NLGN3, NOP56, NPC1, NPHP1, NPHS1, NR4A2, NSD2, NTNG2, NUS1, OPHN1, OSGEP, OTC, PACS2, PAH, PALB2, PANK2, PARK7, PAX9, PBX1, PCDH19, PCGF2, PCYT2, PDE4D, PDK3, PGK1, PHIP, PIEZO2, PIGW, PIK3CA, PLA2G6, PLEKHG2, PLP1, PMS2, PNPLA2, PNPLA6, POLD1, POLE, POLG, POLR3A, POU3F3, PPM1D, PPP1CB, PPP2R5D, PRKCG, PRKN, PRR12, PRRT2, PSEN1, PTCH1, PTEN, PTRH2, PUF60, PUM1, RAB14, RAI1, RECQL4, REEP1, RHOBTB2, RLIM, RNF13, RYR1, SACS, SAMD9L, SAMHD1, SATB2, SBDS, SCN11A, SCN1A, SCN2A, SCN4A, SCN8A, SCO2, SEC23B, SELENON, SEPSECS, SET, SETD1A, SETD1B, SETD2, SETD5, SETX, SGCA, SGCG, SHANK3, SIAH1, SIL1, SIN3A, SLC13A5, SLC16A2, SLC1A4, SLC20A2, SLC25A24, SLC2A1, SLC52A2, SLC6A1, SLC6A8, SLC9A7, SMAD4, SMARCA4, SMC1A, SMCHD1, SNX14, SOD1, SORD, SPAST, SPECC1L, SPEG, SPEN, SPG11, SPG7, SPOP, SPTAN1, SPTBN2, SPTLC1, SRPX2, SRRM2, STUB1, STX1B, STXBP1, SYNE1, SYNGAP1, SYT1, SYT2, TAF1, TAF2, TANC2, TAOK1, TBC1D24, TBK1, TBL1XR1, TBR1, TCF20, TCTN2, TET3, TFG, TGFB3, TGM6, TLK2, TMEM106B, TMEM107, TMEM240, TPM3, TRAF7, TRAK1, TREX1, TRIO, TRIP12, TRIP4, TRPV4, TRRAP, TSC2, TTN, TTPA, TUBA1A, TUBA3E, TUBB, TUBB2A, TUBB2B, TUBB3, TUBB4A, U2AF2, UBAP1, UBE3A, UBTF, UCHL1, UPF1, USP27X, VAMP1, VCP, VPS13A, VPS16, WAC, WASHC5, WDFY3, WDR45, WDR73, WFS1, WNK1, ZBTB11, ZBTB18, ZFYVE26, ZNF142, ZNF292, ZNF462
Column: 41591_2024_3420_MOESM3_ESM.xlsx-SuppTableS4_Disease_Causing-Gene_Symbol

Genes (468): ABCC9, ABCD1, ACSL4, ACTA1, ACTB, ACTG1, ACTL6B, ADPRS, ADSS1, AFG3L2, AGO2, AGRN, AHDC1, ALDH18A1, ALDOA, ALG13, ALX4, AMPD2, ANKRD11, ANO10, AP2S1, AP5Z1, APC, AR, ARHGAP35, ARID1A, ARID1B, ARSB, ARX, ASXL1, ASXL3, ATAD1, ATL1, ATM, ATN1, ATP13A2, ATP1A2, ATP1A3, ATP6V0A2, ATP6V1A, ATP7A, ATXN2, AUTS2, AXIN1, AXIN2, B4GALNT1, BAP1, BCAS3, BCL11A, BICRA, BLM, BMPR1A, BRAT1, BRCA2, BRD4, BRSK2, BUB1, C19orf12, CACNA1A, CACNA1C, CACNA1E, CACNA1G, CACNB4, CAMK2G, CAMTA1, CAPN3, CASQ1, CCDC88C, CDC42, CDH1, CDK13, CDKL5, CHCHD10, CHD2, CHD3, CHD8, CHEK2, CHRNA2, CHRNA4, CHRNB1, CHRNE, CIC, CLCN4, CLN5, CLP1, CLPB, CLTC, CNBP, CNKSR2, CNNM2, CNOT1, CNOT3, COL12A1, COL6A1, COL6A2, COL6A3, COLGALT1, COLQ, COQ8A, COX10, CPT1C, CRPPA, CRYAB, CSDE1, CSF1R, CSNK2A1, CSNK2B, CTNNB1, CUL3, CUL4B, CUX1, CUX2, CWF19L1, CYP27A1, CYP7B1, DCTN1, DDB1, DDHD2, DDX3X, DDX59, DEPDC5, DES, DHDDS, DHTKD1, DMD, DMPK, DNM1L, DNM2, DNMT1, DOK7, DYNC1H1, DYRK1A, DYSF, EARS2, EEF1A2, EGFR, EHMT1, EIF2AK2, EIF2B2, EIF2B4, ELOVL4, EP300, ETHE1, EXOSC3, FAN1, FANCA, FANCE, FANCG, FANCI, FBXL4, FBXO11, FDFT1, FGFR2, FIG4, FKBP14, FLNA, FLNC, FOXG1, FOXP1, FRMPD4, FTSJ1, FUCA1, FUS, GABRB2, GALC, GAMT, GARS1, GATM, GBA1, GBA2, GBE1, GDAP2, GFAP, GLI2, GLI3, GNB1, GRIA2, GRIA3, GRIN1, GRIN2A, GRIN2B, GRIN2D, H1-4, H4C3, HCFC1, HEPACAM, HIVEP2, HK1, HRAS, HSPB1, HUWE1, IBA57, IFIH1, IFT74, IQSEC2, ITPR1, KAT6B, KCNA1, KCNA2, KCNC1, KCNC3, KCND3, KCNH1, KCNK4, KCNK9, KCNMA1, KCNN2, KCNQ2, KCNT1, KDM3B, KDM5C, KDM6A, KDM6B, KIF1A, KIF1C, KIF21A, KIF21B, KIF5A, KIF5C, KLC2, KLHL40, KLHL7, KMT2A, KMT2C, KMT2D, KMT2E, LAMA2, LAS1L, LDB3, LMNA, LMNB2, LPIN1, LZTR1, MACF1, MAF, MAG, MAOA, MAP1B, MAP3K20, MAPK8IP3, MAST1, MECP2, MED12, MED12L, MED13L, MEIS2, MFN2, MLH1, MN1, MORC2, MSH2, MSH3, MSH6, MSL3, MSTO1, MTHFR, MTMR2, MUTYH, MYH2, MYH7, MYLK2, MYO9A, MYPN, NAA10, NAA15, NACC1, NARS1, NAXE, NBAS, NBEA, NBN, NCKAP1, NDE1, NDUFA9, NDUFV2, NEFH, NF1, NFIA, NFIB, NGLY1, NIPA1, NIPBL, NKX2-1, NKX6-2, NLGN3, NOP56, NPC1, NPHP1, NPHS1, NR4A2, NSD2, NTNG2, NUS1, OPHN1, OSGEP, OTC, PACS2, PAH, PALB2, PANK2, PARK7, PAX9, PBX1, PCDH19, PCGF2, PCYT2, PDE4D, PDK3, PGK1, PHIP, PIEZO2, PIGW, PIK3CA, PLA2G6, PLEKHG2, PLP1, PMS2, PNPLA2, PNPLA6, POLD1, POLE, POLG, POLR3A, POU3F3, PPM1D, PPP1CB, PPP2R5D, PRKCG, PRKN, PRR12, PRRT2, PSEN1, PTCH1, PTEN, PTRH2, PUF60, PUM1, RAB14, RAI1, RECQL4, REEP1, RHOBTB2, RLIM, RNF13, RYR1, SACS, SAMD9L, SAMHD1, SATB2, SBDS, SCN11A, SCN1A, SCN2A, SCN4A, SCN8A, SCO2, SEC23B, SELENON, SEPSECS, SET, SETD1A, SETD1B, SETD2, SETD5, SETX, SGCA, SGCG, SHANK3, SIAH1, SIL1, SIN3A, SLC13A5, SLC16A2, SLC1A4, SLC20A2, SLC25A24, SLC2A1, SLC52A2, SLC6A1, SLC6A8, SLC9A7, SMAD4, SMARCA4, SMC1A, SMCHD1, SNX14, SOD1, SORD, SPAST, SPECC1L, SPEG, SPEN, SPG11, SPG7, SPOP, SPTAN1, SPTBN2, SPTLC1, SRPX2, SRRM2, STUB1, STX1B, STXBP1, SYNE1, SYNGAP1, SYT1, SYT2, TAF1, TAF2, TANC2, TAOK1, TBC1D24, TBK1, TBL1XR1, TBR1, TCF20, TCTN2, TET3, TFG, TGFB3, TGM6, TLK2, TMEM106B, TMEM107, TMEM240, TPM3, TRAF7, TRAK1, TREX1, TRIO, TRIP12, TRIP4, TRPV4, TRRAP, TSC2, TTN, TTPA, TUBA1A, TUBA3E, TUBB, TUBB2A, TUBB2B, TUBB3, TUBB4A, U2AF2, UBAP1, UBE3A, UBTF, UCHL1, UPF1, USP27X, VAMP1, VCP, VPS13A, VPS16, WAC, WASHC5, WDFY3, WDR45, WDR73, WFS1, WNK1, ZBTB11, ZBTB18, ZFYVE26, ZNF142, ZNF292, ZNF462
Column: 41591_2024_3420_MOESM3_ESM.xlsx-SuppTableS4_Disease_Causing-Ensembl75_Gene_ID

Genes (193): ACTB, ACTL6B, AFG2B, AGO2, ALG13, ANKRD11, ANKRD17, ARFGEF1, ARID1B, ASCL1, ATG7, ATL1, ATP1A3, ATP7A, ATXN3, ATXN7, BAP1, BCL11A, BCL11B, BICRA, BRD4, CACNA1A, CAMTA1, CAPN3, CAPNS1, CDC42, CDK13, CELF2, CHD2, CHEK2, CNOT1, COL25A1, COL6A1, COQ8A, DCC, DDX3X, DLG4, DMPK, DNAJB4, DNM1, DNMT3A, DSC2, DYRK1A, EBF3, ELOVL4, FGF14, FLNC, FMR1, FOXP1, FXN, GBE1, GDAP2, GFPT1, GLUD1, GNAS, GRIA2, GRIN2A, HEXA, HEXB, HNRNPA2B1, HPDL, HSD17B4, HUWE1, IQSEC2, JAG2, KAT8, KCNK3, KCNQ2, KCNQ3, KCTD17, KDM3B, KDM4B, KDM6B, KIFBP, KMT2C, KMT2D, KPNA3, LARP7, LMBRD2, LSS, MACF1, MAGEL2, MAOA, MECP2, MECR, MED12, MICU1, MINPP1, MORC2, MT-CO1, MT-ND1, MT-ND3, NAA15, NADSYN1, NALCN, NARS1, NBEA, NCOR2, NEXMIF, NOG, NONO, NOTCH3, NOVA2, NR2F1, NSD2, OPHN1, PABPN1, PACS2, PAX3, PDHA1, PEX1, PHF21A, PHIP, PI4KA, PIP5K1C, PLIN4, PMM2, PNPT1, POPDC3, PORCN, POU3F3, PPM1D, PQBP1, PRDX3, PRG4, PRKD1, PRRT2, PUS7, RAB3GAP1, RAC1, RFC1, RNF216, RPS6KA5, RYR1, SALL4, SATB1, SATB2, SBF1, SET, SETD1A, SGCG, SHANK3, SIN3A, SLC25A1, SLC7A7, SMARCA2, SMN1, SMPD4, SMS, SORD, SOX2, SPG7, SPTAN1, SPTLC1, SRCAP, STAB1, STUB1, SUZ12, SYT1, SZT2, TAOK1, TBC1D24, TBCK, TBL1XR1, TCF20, TCF7L2, TEFM, TMEM218, TMEM240, TMLHE, TMX2, TRAK1, TRAPPC11, TRAPPC9, TRIO, TSC1, TUBA1A, TUBB2A, UBAP1, UGDH, USP7, USP9X, VPS13D, VPS41, VWA1, WAC, WARS2, WDR73, XPO7, ZFHX3, ZMIZ1, ZNF292, ZNF526
Column: 41591_2024_3420_MOESM3_ESM.xlsx-SuppTableS5_Ad_hoc_diagnoses-Relevant_ERN_Gene

Genes (16): ANO10, CACNA1A, DES, GNB1, KCNA2, MT-ATP6, NAA15, NIPA1, NKX6-2, NPC1, PRKCG, PRRT2, SPAST, SPG11, SPG7, SPTAN1
Column: 41591_2024_3420_MOESM3_ESM.xlsx-SuppTableS7_Recurrent_Variants-Gene_Symbol

Genes (15): ANO10, CACNA1A, DES, GNB1, KCNA2, NAA15, NIPA1, NKX6-2, NPC1, PRKCG, PRRT2, SPAST, SPG11, SPG7, SPTAN1
Column: 41591_2024_3420_MOESM3_ESM.xlsx-SuppTableS7_Recurrent_Variants-Ensembl_Gene_ID

Genes (10): APC, BMPR1A, CDH1, COQ8A, DES, MT-ATP6, MUTYH, NPC1, SMAD4, TTPA
Column: 41591_2024_3420_MOESM3_ESM.xlsx-SuppTableS9_Actionability-Gene_Symbol

Genes (15): ATL1, CRPPA, DMD, MEIS2, MSTO1, MYH2, NAA15, NKX2-1, OPHN1, PRKN, RAB14, SLC16A2, SLC6A1, SPTAN1, TTN
Column: 41591_2024_3420_MOESM3_ESM.xlsx-SuppTableS11_New_Diagnoses-Gene_Symbol

Genes (16): AFF2, AR, ARX, ATN1, ATXN1, ATXN2, ATXN3, ATXN7, CACNA1A, CNBP, CSTB, DMPK, EIF4A3, NOP56, PPP2R2B, TBP
Column: 41591_2024_3420_MOESM3_ESM.xlsx-SuppTableS16_STR_Loci-Gene_name

Genes (20): AFF2, ARX, ATN1, ATXN1, ATXN10, ATXN3, ATXN7, C9orf72, CACNA1A, CNBP, CSTB, DMPK, EIF4A3, FXN, HTT, JPH3, NOP56, PPP2R2B, RFC1, TBP
Column: 41591_2024_3420_MOESM3_ESM.xlsx-SuppTableS16_STR_Loci-Symbol

Paper: PMC11835725
